Paper: PMC6777998 (part 2 of 4)
Source: Rummagene, which extracts columns of genes from supplementary tables. Genes are given as human symbols even where the study used another organism, and not in the table's order.

Column: PCMR-32-792-s005.xlsx-IGR37_24h-Symbol
Caption: 1a and a list of regulated genes for each cell line presented in Table **S1**  Click here for additional data file
Genes (519): OLFML2A INHA SLC25A41 EFCAB5 RELN PCDH17 FRMD6 PLPP2 SYT7 EFNA4 DACT1 BNIP3 C2 CENPV PLOD2 LRRC27 SLC16A3 KRT86 USP51 COBL RBM3 LRRC37A3 SOCS3 KCNJ13 FAM131A DNASE2B KLRG1 BATF2 GLIS3 DSP MYCL LRFN4 DPP6 DOK3 ZNF208 GNG7 IL2RB GGT1 PPP2R2C ZHX1-C8orf76 GREM2 PYGB CYP27B1 GIPC3 GBP1 IGFBP5 CES3 TFPI2 RILPL1 GCNT3 TOP6BL FNDC10 TMEM161A CTNNA2 EMID1 APOC1 GBX2 CYP26B1 FOSB ASTN1 ZNF544 CCDC106 PGAM1 C1QTNF1 ADAMTS3 C6orf52 GRAMD4 LRRC4 TSPAN7 CYFIP2 RDH10 TRPM8 TCAF2 CASP1 KCNG1 SPARCL1 TNFRSF21 PHACTR1 CCDC88C MCAM LDHA MEX3A BSG GRIN2A ZNF528 MYOF TEX19 GSTO2 AMPD3 ARRDC4 TET3 SLC4A2 PRSS12 SCN5A ASIC4 KRTAP19-1 CRLF1 S1PR5 KALRN CORO2B CCN1 SLC12A7 C2CD2 MLC1 GPR55 SLC16A9 NOX5 P4HA1 BMP7 TTPA CDH1 ARHGAP22 HSPA1A LYL1 ENO2 RGMA PAQR5 PRDM7 SEL1L3 ALDH3B2 HBQ1 AXL PARN TMED8 TMT1B EGFL7 STEAP2 IGFBP2 MAGEC2 SUN2 EGR2 SYPL2 RTN4RL1 TCERG1L ROM1 CBLN1 E2F7 CAMSAP3 VGF FAP MAOA KCNN1 LRRN4CL DEFB126 OAS2 ZIC2 EGLN1 PEX6 CSAG1 HOXB3 KCNG3 ALDH1A2 SPP1 TLCD2 RBM4 RHBDD3 RIMKLA COL15A1 COL8A1 MICU3 ULBP2 BSN APOD COL12A1 STK32A PKLR ATF3 MT2A ITGA2 HSD17B7 MATK MYO16 VEGFA HRH2 SGSH SERPINF1 NECAB3 ADAM11 HPN FOXP2 OSBPL7 SFTPC QTGAL XAB2 LCP1 RASGRF1 USP11 AKR1C3 CDH7 EEF1A2 EPHX2 IL17RE PFKFB4 CSMD1 FAM162A TSPAN4 AHNAK2 GPLD1 NRTN C9orf43 SMC1B ZNF22 RAB7B MGAT3 OOEP ATG16L2 YY2 ZNF568 CMTM8 ELOVL7 POPDC1 TNIP1 H3C4 DGAT2 GINM1 RFPL2 HSPA6 SESN3 CIMAP1C IGSF10 NDUFB7 DUSP5 SAC3D1 NRN1 FAT1 ASPHD2 MPPED2 ZBTB7B NDRG1 VLDLR PRELP OLFML2B STC1 CAPS B4GALNT1 CACNA1H MROH8 GPX7 MAOB WIPF1 MUC1 CTXND1 GARIN5A VCPKMT SPATA24 CD36 NMRK2 CLU MLIP POLR2J3 UBAP1L ZNF439 OAS1 SEMA3F DNAJC6 DENND11 SERTAD4 ADRB2 TRIM21 AMT ZNF880 WNT10B PID1 ARHGAP15 ST8SIA1 TXNIP NAT8 NCEH1 ITIH5 GBE1 GCNT1 CDH19 BCAS4 LYPD1 RIMS4 MDGA1 TCN1 VAMP8 DNAAF3 UCN2 IRX6 LMTK2 MFSD12 SHC3 RTL9 WFDC1 IL17D RASGRP3 PPIL6 PBX4 ABCG1 S100A2 SATB1 HK2 MAGEA10 TNS1 EGFR TCP10L GGACT METRN STK26 BEGAIN SLAMF9 COL6A2 SLC45A4 SPTBN2 PDE5A USP49 AR KCNMB4 PGK1 ADAP1 CYSRT1 STK17A PARP10 IGLON5 TMTC2 ACTRT3 COL5A3 ZNF613 PARP8 TMEM74 MCM2 CASZ1 CHST9 RDM1 TTC39A ANGPTL4 H2BC12 GPR146 LGI3 HOXD11 PKDCC PKM POGLUT3 PTPRE F8 NUDT10 KCNQ2 MICAL2 INSIG2 SPSB1 CDC42EP2 SLC17A9 CALN1 CACNB1 KRT81 KCNJ8 BAIAP2L2 CFD POFUT3 ALDH1L2 GALC ZNF506 ZSCAN18 MICB STPG1 AK4 FOLH1 CCND1 VAMP5 CSGALNACT1 IL20RB RBM47 ACSBG1 NNMT ANKRD37 NR1H2 BAAT ARK2C POLI ZNF623 DCAF12L2 H2BC5 UPK1A HOXB8 LHFPL1 SPACA3 SBDS DNAJA4 F8A1 DOCK4 SCARA5 REP15 EDIL3 SLC5A4 TC2N B3GNT9 EML2 TMEM139 NR1D1 SPINK5 ANKRD33B MACROD2 DOK5 CCDC57 TESC FAM13B MTCL1 H2BC21 STEAP3 LGI2 OTUB2 CUBN FRMD3 PTGES3L SARDH GMFG KBTBD8 TGFB2 GPR12 DDR2 SNAPC3 HPCAL4 EPHB2 FMO4 NARF PPFIA4 COL26A1 DYNLT4 MMP25 ZNF160 BNIP3L GAREM1 F2R PTPRR UBE2M ZNF792 DYSF SHC2 PCDHB2 HS6ST2 DHRS2 CA9 ARHGAP24 CTLA4 SHANK3 APOL1 NME5 SRGAP3 EID2B SUSD1 GPR85 CNTN1 HLF AK5 STK32C ZNF257 PDK1 LLGL2 GRAMD1C DIPK1C CA8 MLLT11 ZDHHC12 NPTXR CHST8 KIF17 MAN1B1 ZNF595 NPHP1 SLC2A1 FAM149A PRKCB FABP3 IGFBP3 DCAF15 ZNF736 ABCA13 LOXL2 DTX3 IRX2 CDH4 PPP1R14C TMC7 THNSL2 ZNF577 HMOX1 CACNG7 HAND2 TAF6L TMPPE C1orf54 KDM3A JUN CARD14 TSPAN13 HACD4 UNC13A ZNF726 CSRP1 C10orf143 BEND5 CFAP65 KCNH8 SIGLEC15 CCL28 HSBP1L1 ARHGAP28 HERC5 PAEP GDPD1 CLDN1 FAM184A SLC39A10 LMO3 TMEM45A SLCO5A1 RGL3 SSC4D GABBR2 FUOM HSPA1B SLC38A8 MTSS1 FGFR4 PLXDC2 TTC9 ATXN2L

Column: PCMR-32-792-s005.xlsx-IGR37_48h-Symbol
Caption: 1a and a list of regulated genes for each cell line presented in Table **S1**  Click here for additional data file
Genes (484): FAM78B WIPF1 TMSB4X UNC13A SLC2A1 ARHGAP15 ZSCAN30 SMC1B LSR NDRG4 ZNF577 SMPD4 ANKRD37 CCNB1IP1 MT1F HS6ST2 RFPL2 BATF2 VAMP5 DNASE2B PTPRH TMEM200B THNSL1 ZNF682 PTGES3L CMTM8 ALK SCARA5 TMEM128 FAP PFKFB4 DHRS2 HES4 LBH PLOD2 ALDH2 HBQ1 PYGB RIN2 CA8 LMTK2 BNIP3 SLC25A41 PPFIA4 KCNG3 MNX1 ADAP1 TESC A2M DOK5 NKX2-1 VGF OMG FNDC10 COL3A1 SPACA3 KLF5 SDSL PIGL CDH3 PNLDC1 GGACT KCNQ2 BEGAIN ASB2 CCL18 SARDH FBN2 OOEP SLC22A23 ITM2A CLDN14 QTGAL KLRG1 AJAP1 CORO2B VLDLR ST8SIA1 ZNF229 MTCL1 PGAM1 AK4 KRT27 CACNA1H LRRC37A3 MAL2 EGR1 ADAM11 TFPI POFUT4 LHX1 SPP1 LDHA RSPH1 TMEM160 DIO2 ARK2C GMFG PDK1 ZNF880 ASIC4 NEIL1 NARF NEUROG2 EFNA5 TMEM151B CSRP1 GXYLT2 TTC21A FOSB TBC1D8B TNS1 TXNIP GPM6A DDIT4 ZNF778 F8A1 ZFHX3 LRRN4CL RNF122 DNAAF3 SEMA3C SPATC1L ZSCAN25 BHLHE40 MTX1 COL1A1 CNTN4 RGL3 GREM2 HK2 MCM9 ALDOC IGFBP3 ZNF649 EYA1 DPP6 FKBP11 ADCY5 ZNF441 MTSS1 KCNJ13 GPR63 KIF17 ABCA2 ZNF514 OLFML2A GALR2 ATF3 KRT81 DNAJA4 DEFB126 PTPRZ1 ALDH3B2 B3GNT9 LGI2 MAGEB2 TTLL7 MAGEA4 ADCY2 IGSF10 ZNF22 NUDT10 EDIL3 INSIG1 PGBD4 LNPEP KLF11 MAP1B ZBTB3 DPYD SUSD1 TMEM74 PPM1E LCP1 TMEM45A CEP135 PARP10 FLNB NINJ2 TCF15 UCN2 HOXD11 ZNF341 CCR1 COL8A1 NRTN SULF2 TFEB AXIN2 LXN HMOX1 DAPK2 CYP26B1 ARHGAP26 SLAMF9 BGN EVC OAS2 TTC9 CAMSAP3 DCX SLC16A3 ABCA13 MAP3K10 SOCS3 SLC17A9 MAGEC2 THNSL2 TCP10L LYRM9 PDK4 SLC35E4 FAT1 BNIP3L WDR31 TMT1B TRPM8 LOXL2 HSPA6 P4HA1 ARHGEF37 PARN SRGAP3 GCNT3 ABLIM1 TTC39C CSMD1 HSD17B7 LHX2 COL27A1 NRN1 EGLN1 SYPL2 SLC16A9 EPHX2 E2F7 ADRB2 JUN ABCG5 LGI3 CHST9 FSCN1 SCD CLEC2D BAIAP2L2 CLDN1 SMIM24 BAAT ITGB4 RIMKLA MOXD1 MACROD2 STARD4 GULP1 PAGE5 C2 STC1 NDRG1 COL15A1 MCAM GFI1 CSAG1 CCDC106 MICU3 IL2RB CALHM6 C16orf89 SPTBN2 TNIK USP11 DCAF15 HOXB8 IFIH1 ZNF595 DEPTOR SATB1 PIH1D2 OLFML2B PRELP LRRC27 CDH1 DTX3 KDM3A MATK ZNF257 MAST4 MDGA1 PEX6 ZNF726 MAGEA10 GRIN2A VPS28 PHEX RBM4 HSPA1B SERTAD4 AMPD3 CENPV TMEM204 ARRDC4 DCAF12L2 GADL1 ARHGAP22 OSBPL7 OCEL1 PRKCB SEMA6D C1orf54 BEND5 MN1 IGFBP5 ENO2 ZNF563 PTPRR CYFIP2 ZNF160 ALDH1L2 SLC12A7 GBE1 STON1 CTAG2 CCN1 RPP40 RBM3 GALC INSIG2 C1QTNF1 DOK3 DACT1 CDKN2A USP51 GDNF CCNG2 MGP FN3K ADA GPR146 ADAMTS3 CILP2 GLIS3 NR1D1 SLC5A4 ZNF528 DLX4 RDH10 ESPN SEL1L3 CCL20 PODXL2 GPR143 CARD14 CNIH3 MT2A F8 H2AC8 TRIM62 TCAF2 PGK1 ANKRD33B MTUS1 S100A2 FAM131A PRKG1 ADM TMED8 HTN1 SLC2A3 WFDC1 TGFB2 ZNF568 JUND TF CFAP251 TCERG1L SEMA3F ARLN TNFSF9 TMEM221 DIPK1C H2BC21 HLF RAC3 SCN5A RAB9B DOCK4 INTS8 KCNH8 RELN FRS3 PAQR5 ZNF613 VEGFA ZNF559 RORA TBX15 GABBR2 ITIH5 RAB20 CLGN HSPA1A KCNIP2 PNLIPRP3 ZNF506 COL1A2 OPHN1 INHA PDE4D HMGB2 GPSM3 IL24 CCDC184 EGFL7 CLIP2 DHCR7 KCNG1 MLC1 ARG2 POLR2J3 RGMA ZNF208 CCL28 FRY CA9 ANXA2R COL19A1 FRMD4A PLXDC2 IGLON5 SLC39A10 IL20RB AHNAK2 TFCP2 SPINK1 FAM161B PRDM5 SHC3 CD36 NAT8 CRYM SPARCL1 SYT7 PKM SIGLEC15 STC2 TFPI2 CNTN1 DDR2 NMRK2 PTPRE MUC1 SECTM1 ANGPTL4 CTNNA2 BHLHE22 TMEM243 UPK1A METRN HPN LMCD1 TC2N KALRN DCLRE1A HSBP1L1 VANGL2 CCL5 CTLA4 KRT86 ZSWIM5 FAM162A TTLL6 PAEP TCF7L1 PKLR ZNF544 NTF3 STEAP3 ARL15 TTC39A ZNF736 SERPINE1 ADAM12 RASD2 POGLUT3

Column: PCMR-32-792-s005.xlsx-IGR39_12h-Symbol
Caption: 1a and a list of regulated genes for each cell line presented in Table **S1**  Click here for additional data file
Genes (634): PPP1CA EPHB1 CDH11 ABCA1 PIH1D2 ZBTB3 SGSM1 DUSP18 EMC9 TEAD2 HDDC3 PAXX BHLHE40 FNDC4 C20orf96 ELOVL3 NDE1 EPPK1 HACD4 PRR11 RBMS3 BCKDHA BATF2 SAPCD2 CCDC9 PIK3CA GCLM AMDHD2 CKB METTL26 NHS POLI DBP KIF26B NDRG1 ZNF784 CCDC69 GRIP1 ZNF121 CEMIP AKAP12 SCAND1 CLEC7A TIPE1 CCDC124 SEMA7A INIP DNASE1L2 ZNF337 NEK8 CDKN3 PKNOX2 NUAK1 ADAM19 MMP16 HSPB1 DUSP2 PTGS2 PCDH18 TNFRSF10A AHCYL2 ARHGAP22 SEMA6B SSTR1 PPFIA4 SACK1B GPAA1 FGF11 CTSV SLC30A3 ANG TNNI3 PRKCZ NHERF1 TBL3 ELFN1 SLC2A1 TMEM45A PROCA1 MFSD12 NAA40 HSPA1L MAPK8IP2 NECTIN3 GSG1 APC2 FZR1 KIF22 MVK ALPK1 TMEM63A LYSMD4 BAALC FBXO16 ZNF589 PPFIA3 DLGAP5 ATP5F1D PSORS1C1 UQCC3 HOMER1 SLC4A8 RUMY4 JAG1 PPM1N MYH14 GMPPA ATP6V1B1 ARHGAP33 RNFT2 RIMKLA CASP1 HBEGF JOSD2 KCNJ6 ANKRD37 SLC2A11 HGH1 CARM1 AJAP1 IGFBP3 MRPL12 ABHD8 DGAT1 SLC25A1 PTPRB PEX7 FHDC1 FBLIM1 SIRT7 LRRIQ1 THOC6 H2BC21 HSD17B6 SIGIRR CLEC2D HOXD10 DCAKD CCDC142 SRPX2 CFAP96 HK2 MAMSTR ALYREF BNIP3 HDX CDK5 MAN1B1 KIAA1549L ADAT1 C2orf72 IQGAP3 IFITM1 GSAP CDK6 ADM SHISA9 ATAT1 CNIH2 CDK2AP2 GAS1 TRIM59 WDR24 IKZF4 RORA PPM1E COQ8B SGTA SYNPO UBE2S MYBL2 C1S ELAC1 C19orf18 CGN ZMAT4 RUNDC1 RTEL1 MROH1 PODXL2 PANK4 C2orf92 PIK3CD PFN1 MT1E RECQL5 LTB SLC68A1 APOBEC3C ZNF608 FAHD2B ST6GAL1 GBP1 C2orf81 SF3A2 RADIL ZNF607 CALD1 MAP3K9 LMX1B CCDC181 PSD4 BIRC5 HSP90AA1 ACAP3 FADS2 ANGPTL4 AKR7A2 PLEKHA6 TRIM47 CEP126 CCDC134 CASKIN1 GPR37 MFAP3L NFATC4 ERI3 UBE2M TP53I3 MYRF AURKB CDH3 SPC24 GAL3ST4 NAPRT PHACTR4 GKAP1 KDM7A H1-10 NCAM1 CD320 KLF5 PLK1 PIGQ LENG8 SPSB2 LTBP2 POLM NXPH3 ADCK5 PTTG1 DYNC2I2 DNAJC27 TMEM150A NOG KALRN ASRGL1 FAAP100 MATN2 DOC2A RIBC1 LDHA FMN1 ADAP1 CEP70 VEGFC KCNK6 IRAK1BP1 AZIN2 OGDHL TMEM79 DNAJC4 MTG2 METTL4 YPEL1 RAD51B COLEC12 VAV3 THYN1 MILR1 EGF PARD6A MAPK12 ABCA7 C1QTNF6 PCYT2 BAHCC1 BBOF1 PAG1 ZNF628 PTGS1 MRPL28 KYAT1 GSDMB ZSCAN2 NFAT5 MINAR1 APOL1 RNF207 SPTLC3 TMEM129 PGGHG VEGFA PPP1R3B TRIM9 HSD17B7 CEP131 SRGAP3 MED16 ANAPC2 CC2D1A SLITRK6 MACROD2 MPP2 PDK1 TOP6BL HS3ST3B1 FKBP4 PBX1 ARFGAP1 SMIM1 ZC3H12A AK4 GAMT BNIP3L JMJD7 CLDN1 ZNF710 SLC25A53 GJA3 ITGB8 TMEM158 LURAP1 E2F3 DHTKD1 ZNF707 SMPD2 ZFPM1 C19orf81 RAB11FIP4 ROGDI MROH6 RBBP5 ZNF630 NOTCH3 GLIPR1 CDH22 ZNF821 STARD8 ANTKMT PPARG BRICD5 AP1S3 IFIT2 ZXDA SLC6A2 ASB13 ARHGDIB PLXDC2 FAM161B ACBD7 TPPP3 CLDND2 NCAPH2 MYCBPAP PLEK2 HSPB8 MRPL55 PODNL1 PGF PLA2G4C TMEM106C FBXO44 SPATC1L SH3BGRL2 DCLK1 SCN1B TUBD1 VILL COL6A3 SPTBN2 INTS1 NDUFB7 CLTCL1 HEATR3 HAPLN1 NDST1 KRT34 CDK5R2 MT1X PORCN MOV10 LRRC45 TBX19 SLC25A10 LY6K NR6A1 C21orf58 RERG TIMM23B NTHL1 FCSK CNTNAP1 ALX4 DNASE1 IL21R KLHL13 STAT2 APBA1 TMC5 PDPR LYRM9 LSR LMBR1L SLC20A2 GTSE1 RNF150 EGFL7 SAMD11 NICOL1 NEDD9 NPPB CYP4F11 RBM47 HPDL GCAT PIF1 UBALD2 ADGRB2 CARD6 VGLL3 COL4A1 ADAM11 TMEM86A PAIP2B TINCR GOLGA6L9 KCNN1 SLC7A11 XAB2 CDKN2D IL11 DNAJC17 RHBDL3 B4GALNT1 FSD1 ZNF708 SLC1A3 FOXO1 MT1F PTCH1 SCG5 GBX2 AKR1E2 SKAP2 GCNT2 SYNE1 RIPK2 ZSCAN5A TMEM160 PCBP3 CTC1 CDCA3 MCRIP2 C1orf159 OSGIN1 LYRM1 COL5A2 BCL7C C11orf96 PTGES3L STIP1 DMAP1 H1-0 ARHGAP45 HROB PRSS12 SAMD3 CCN2 FDXR PRICKLE1 TMEM94 ARHGEF37 RDM1 CUL9 NDUFS7 FCHSD1 NRN1 ZNF469 IFFO2 MAD2L2 LRIG3 LBH HMMR MAP2K2 ZNF611 CSPG4 ARHGEF39 ZFP37 MAF CDKL3 FOSL1 TM4SF1 MICB NPAS2 KIF20A PPP2R5D GALNT18 SLC7A7 GASK1B LPCAT4 MICOS13 PKN1 CCL2 RAB39B TCAF2 SYBU STC1 OSMR EPOP AP2A1 CCS MVB12A ZNF433 CDK15 PRRC2A DDIT4 MYBL1 CIB2 CTSO CDC25C WSCD1 SIM2 CD68 ZNF521 CCDC57 PTP4A3 SAC3D1 SELPLG HOXA1 LRRC49 SPAG4 BEAN1 RSPH1 GPATCH3 OPN3 PFKFB4 IFNAR1 BORCS6 DUSP19 PCDH10 IFT122 MXD3 SNX22 ARHGAP26 CCT6B DMBX1 CCNB1 FAM227A SLC39A4 ACTA2 H2BC5 HIVEP1 TSPAN33 VPS51 CCNF IL1RAP UCP2 ST8SIA4 PXDC1 RSAD2 MAP3K7CL CEND1 B3GALT2 NRM PLCE1 KYNU EPN1 FBXL15 SCNN1D CA8 TCIRG1 WNT7B HOXC5 COL1A1 PPARGC1B LYPD5 SYNC SERTAD4 PDGFB ELOVL7 SLC48A1 TNFAIP3 TRAPPC9 RELB CACNB1 RIMS3 CDK9 DHRS3 EPHX2 SALL2 SPANXB1 PUS10 MAP4K2 PARP10 ITGAV NOS1AP CADPS ZNHIT2 NEURL1B ZMAT1 CASP10 TMEM38A TGFB1 ISYNA1 TENM2 DNAAF10 EML3 HES7 HMG20B INCENP CD274 CHLSN CETP PIERCE1 TUFT1 ASPSCR1 IL10RA HFE TIMP3 NEFM RNASEH2A ZNF429 MATN4 CAMKMT GALM PBLD TPX2 ALPK3 GALNT12 RHPN1 ZNF524 HSPA4L NRGN

Column: PCMR-32-792-s006.xlsx-t12h-Symbol; PCMR-32-792-s006.xlsx-t12h-501mel; PCMR-32-792-s006.xlsx-t12h-IGR37; PCMR-32-792-s006.xlsx-t12h-IGR39; PCMR-32-792-s006.xlsx-t12h-Normalised_read_count
Caption: 12 hr, with the 24 hr and 48 hr time points shown in Figure **S2**  Click here for additional data file
Genes (21): STC1 BHLHE40 TMEM45A TCAF2 RIMKLA ADM LDHA ANKRD37 PDK1 AK4 VEGFA NDRG1 DDIT4 BNIP3L KDM7A PFKFB4 PPFIA4 NRN1 HK2 BNIP3 SLC2A1

Column: PCMR-32-792-s008.xlsx-Sheet1-Gene_Name; PCMR-32-792-s008.xlsx-Sheet1-Gene_Name_2; PCMR-32-792-s008.xlsx-Sheet1-IGR39; PCMR-32-792-s008.xlsx-Sheet1-IGR37; PCMR-32-792-s008.xlsx-Sheet1-501mel
Caption: indirect. Details of binding to the commonly up‐regulated genes identified are highlighted in Table **S4**  Click here for additional data file
Genes (14): NDRG1 ANKRD37 DDIT4 TMEM45A AK4 PDK1 BNIP3 BHLHE40 NRN1 HK2 BNIP3L LDHA SLC2A1 PFKFB4

Column: PCMR-32-792-s008.xlsx-Sheet1-Gene_Name_1
Caption: indirect. Details of binding to the commonly up‐regulated genes identified are highlighted in Table **S4**  Click here for additional data file
Genes (13): BNIP3 NDRG1 LDHA TMEM45A NRN1 PFKFB4 BHLHE40 DDIT4 HK2 BNIP3L AK4 PDK1 ANKRD37

Column: PCMR-32-792-s007.xlsx-HIF1a-Nearest_Ensembl
Caption: respectively (Figure 2a) and a complete list of binding sites is provided in Table **S3**  Click here for additional data file
Genes (1071): KLF10 TMEM39B FBXL14 USPL1 SH2B1 NDUFAB1 IER3 AIFM3 LRRC58 ARHGAP21 NAB2 SPRY3 MADCAM1 TGFBR3 LANCL2 SLC30A7 DNAH5 CPLANE1 UBE3C PRPSAP1 TOB1 MOB3A EIF3D DNAJB2 P4HA1 ASB4 FAM168A TM4SF19 ARFGAP3 CRY2 TMEM263 FBXL7 FSTL3 TNIP1 CTCF MTCH1 ODAD1 RAB40C RUBCNL SERINC2 PGK1 DHX40 ZIC3 CHSY1 PPP3R1 LRRC47 MYO1D FIS1 ZNF76 CCL25 MEF2D HM13 SLC19A2 FNBP1L C19orf47 GRM4 AHCYL1 PRMT6 SPRYD7 FBXO7 MFSD12 MAFF SURF4 ENO2 TUBGCP6 FAM162A IVNS1ABP FAM13B FAM229A LRRC8C GNS PTMA TTLL12 SSR1 QTMAN ECE1 SLC6A17 DAG1 PPP1R21 PIK3C2A AKAP8 F3 ZBTB37 FAM107A DIPK2A RORA NFYC CTNND2 IPO13 ZSCAN20 TCFL5 EIF4ENIF1 GUK1 NID1 TRIM27 PAM16 S100PBP EGLN3 NPM1 RHPN2 AHCY METTL13 APPL1 DRG1 ELOVL1 MTF2 HACL2 RPL18A PNPLA6 GNL3 NGF TPI1 SLC35E1 TMEM144 CANX RFK GUCY2D P4HA2 FOXRED2 CASP9 ATP5MGL CZIB PPP4R3A DUSP3 ZHX1 PTGES3 NOL3 CALML6 IMP3 U2AF1 PPIA RRAGC MNT PDE3A CSDE1 FAAP20 SMAP1 ELOVL5 PDIA4 CFAP90 POLG PKM SLC25A18 NME1-NME2 FEM1C MRPS31 CD2BP2 PPP1R8 PTPN11 CD160 TRAPPC12 A4GALT STK17B GLRX2 BPHL ZNF254 RAD1 FLOT1 CHCHD6 MAB21L3 SMIM1 NR4A1 EVI5 SF3A1 CHRAC1 MRTFA KPNA3 IL6R MAPDA NTHL1 AK4 XRCC6 PPCS TOP1 DHX15 SCD MPZL1 ARL2 RUSF1 TWSG1 ITGB1BP1 PUM2 FAR1 WDR54 SLC2A3 PRDX4 GATAD2B PLOD1 NIFK VAMP3 REV1 SEMA7A LRRK1 BTRC BRWD1 ETV5 DSTN UPP1 PLS3 ELAVL3 RAVER1 DIPK1C PPP4R2 ATG10 FAM180B ABCB6 NDRG1 YTHDF2 CIPC KIF1B HEXIM2 MYC JAK3 C8orf58 HSPG2 SLC25A36 TMEM14B LIPT2 PC SPEN MGRN1 PRKACB POLR2H TDG CABIN1 PNPLA3 PHRF1 RBL1 USP36 TMEM204 HMGCL GP9 RNF126 CNBP SRSF4 RAB38 CNOT8 PTGFRN EIF5A MRPL28 POMP AK2 ILF3 ELP3 ZNF395 CDC20 VAPA HK2 THOC7 CHD6 MTFR1L PHACTR4 SIAH2 CFAP144 MTFP1 ACTL6A KCTD18 OPA1 MBP ADPRS MAN2C1 ZNF337 PDXK GOLPH3 BHLHE40 CLK3 PRKCZ XXYLT1 ZNF432 TTC22 NCBP2 SIDT2 PAIP2B NAGA CPOX IL17REL GRIN2D ZNF697 LMNA USP1 AMIGO1 ABCA5 NRN1 DHDDS ENTREP3 PLEKHA8 PPP1R3B YPEL1 SLC50A1 UBC SPRED1 FCRLB YWHAG ZNRF3 BCL11B UNC13A C1GALT1 ARMC5 SF3B2 KHDRBS1 HNRNPF SSR3 BIRC7 ANKRD30BL MAB21L4 PPP2R5B MINDY2 ZNF653 RANBP9 SLC25A1 TPBGL ZBED4 CTDP1 MZF1 TMEM145 ZZEF1 CRLS1 TRMT2A HMOX2 ZNF12 GARS1 STARD13 ZNF280D ZDHHC11 ATF3 YJU2B PTP4A1 PLD1 CUBN FGGY PGAM1 KDM3A AGL RBBP4 SLC71A1 PDE4DIP SSH2 KAT6B ENOSF1 SECISBP2L SFN NGLY1 ZSCAN22 CGGBP1 SMPD3 BNIP3L CPN2 WDR53 BOLA3 CEP250 CSAD RAP1A JOSD1 GALE AP5S1 USP37 KXD1 PYGL LSM4 CWH43 VEGFA NUDT15 PPP1R3E BRPF3 ENTPD6 CLPTM1L PHGDH PDLIM7 ARIH1 PHKG2 TMEM248 ALDH18A1 DNAJC11 NCKIPSD SLC31A1 HRC VWA8 TIMM13 COPS7B FLNB MED10 UACA P4HB SHKBP1 SMYD3 ASH1L IFT140 SNAPC3 MICALL2 ZNF18 PFKFB4 APMAP FASTKD4 SLC5A9 PNRC1 GSPT1 ZNF837 CTTNBP2NL RNASET2 ZNF292 CEPT1 RBM38 TIPARP PICALM C1QL2 ODF2L SLC33A1 CNPY3 QRICH2 FZD5 ZNF717 LMO4 SMG1 MAP1LC3B USP48 SLC25A24 SOS1 PDCD6 KAT14 IRS4 CEP131 MAT2A DDX50 RPN1 PROC KMT2D HSD3B1 PACSIN2 TTC34 RANGAP1 ATP2C1 NFKB2 KDM6B ZBTB45 PDE4B IRF2BP2 HSPA9 NSFL1C KDM4C DHCR24 APIP TNXB SERP1 CRKL RPL3 PDIA5 PSMG4 AMZ2 RSBN1 SDCBP KCNQ4 MAPK11 PDE4C EFEMP2 TRIM9 USP28 SHMT2 CSF3R TRIM49B CLP1 HPDL TESK2 TFPT FBL NUP58 CNN3 LINGO1 SLC35A3 SDK1 TRIOBP RLF TFAP4 CASC3 PRKRA SYDE2 LZTS2 AKT1S1 GNB1 MAPK1 DDX41 CPNE5 SOX12 USP34 PICK1 FOXK2 IL1RAP ZBTB40 GPSM2 SLC2A7 JAG1 WIPI2 U2AF2 IRF2BPL PMS1 RBMXL1 P3H4 GPR3 DDX59 GAPDH ATP13A2 HPS3 RNF19A ZFR WDR90 ZFP64 TCTN1 PRKAB2 TRRAP TANC1 ZKSCAN2 BLOC1S4 KMT2A USP31 DNAJC30 OGDH KLHL31 TEAD1 HTR6 HGH1 OR1I1 GBA1 GH1 NFIX RABL3 NPTX1 GADD45B NANP SEMA5A CLK2 GLIS2 TCIRG1 VKORC1 PPP1R2 SND1 ATP1A1 CSRP2 FANK1 ARL4A TRIB2 RBPJ UBALD1 CCNG2 NPL EPRS1 RETREG1 CDKN2C FOXJ3 DENND1A P2RY1 HACE1 STARD7 ECE2 PFKL SYNCRIP SLCO4A1 DDX17 SNX32 SKIC8 TXNDC11 ZNF84 TRIP12 CCDC47 ABHD17A MDGA2 UBE2J1 LIPT1 EPS15L1 MIMS1 PAK2 WDR45B CPEB2 COL23A1 ITFG2 ADAM17 TXLNA CHERP SLC6A15 ACAP2 OTULIN PLTP COX20 CDV3 TPRG1 GZF1 MAD2L1BP NHLH2 LMF1 MRPS15 CHKA LSM5 ZNRF2 SLC1A4 TMED5 MMS19 CCN1 CCDC200 RWDD3 UBE2Q1 KRCC1 CERK DMRTA2 TRIT1 ZMPSTE24 WDR74 DOT1L ANAPC11 SMAD6 VANGL1 HIPK1 PMM1 FOSB TOM1 THRAP3 PLAAT1 PARN RTBDN STAG1 NMNAT1 VDAC2 GPI CHMP2A MFN2 FBXO21 SMAD5 NRF1 PPP2R3A GLYR1 DBNL NEURL2 HDGF RASAL2 PGLS PDCD5 CDIP1 ESCO1 AHR MYLIP LRRC8D TULP3 SLC8A3 NDUFA11 PARVB HOOK2 ATP4A STX6 ATRN SPAG17 WRNIP1 RNF24 SNX7 MTRR CROCC RSRP1 CDC14A TTC21B COLGALT1 ACOT6 KANSL3 BCKDK DNPEP AVPI1 ZBTB35 MGAT5B DNAJC16 LMLN LRRC27 SAMD13 SPRY1 AKAP10 YEATS2 TENT5C ABCD3 PGD CARTPT MXI1 CLCC1 PPT2 FBXO42 KDM1A CDC73 CTSA PDK3 TMEM141 LYSMD3 RNF227 EXOC2 MATCAP1 DIS3L2 ATAD3B ADCY2 CENPC IMMT PIGP LTAP1 CEP350 PIK3IP1 BASP1 DNAAF5 NIPA2 KLHDC3 TSGA10 CBY3 ELOA CEP19 TRMU HFM1 NDC1 INSIG2 GCNT1 TOP3A JARID2 EED PFKFB3 OPA3 ERCC1 CHURC1-FNTB EMSY ZNF470 HK1 DLG2 NCDN DIPK1A TET1 PPP1R11 RABGAP1L CHID1 TBC1D22A SHCBP1L ARRDC2 TNS3 KDM2B CDK4 CBLB FAM219A NT5C CSNK2B MBD3 MPI SCAF1 GK5 PHPT1 MPC1 PKN2 ENDOG KDM4A LRIF1 AAAS CYGB ANKRD46 SYCP1 SOCS1 GBE1 RCOR1 MTCH2 CASZ1 COQ7 DENR SERGEF CCT8L2 GET4 NAALADL2 TPT1 PSD DGCR6L SLC35D4 BAX TRIM62 SLC35B4 PTTG1IP MIIP SLC2A1 PARK7 PTP4A2 LDHA EIF3A ZMYM6 KREMEN2 INHA NFIA TRNAU1AP FIGNL1 PID1 KLHL12 AMOTL2 METTL25B RAB5B EARS2 CC2D1B HMG20B FAHD1 WDFY2 TNFRSF14 ROR1 ARHGAP12 UBL4B SENP5 RPL5 R3HCC1L HNRNPK NCOA5 STARD3NL ARHGEF18 TCF3 RRAGD XPO5 SLC25A28 NTNG1 AHRR MYO10 STXBP3 ASCC3 C19orf44 MARCHF6 TOMM20 NSUN2 SEC23IP IBA57 ARID1A PPIE ABT1 SEC63 PHYKPL POU3F1 DNAJB12 DEFB115 LUC7L3 RPS3A CDH4 DST SPAG4 CHPF ANKRD37 TOB2 DUS3L TFRC C11orf24 RPS8 TMEM235 POMK MLST8 NARF CDC27 CACUL1 ABCB10 CEP295NL GCLC GPX4 RRBP1 ADAMTS16 FRMD8 SORT1 MYO9B SRRM1 ADRA2A ARL6IP1 VDAC1 SDF2L1 CTPS1 NRSN2 B9D1 PRELID2 AKIRIN1 PRR5 SERPINB6 PLOD2 EGLN1 CORO7 WNT4 FGFR1 GTF2B SIRAL2 METTL9 TAB1 TMEM131 KIFC1 SGF29 PPP1R13L PDXP TM2D3 TTC4 PDE11A FOXD1 JUND GNB1L VAX2 HMCES AHDC1 PHF21B CFAP410 OR11H12 ZZZ3 GOLGA1 TICAM2 TMEM250 UGT2B4 DENND4B RBBP6 SRSF6 CAPZB DNAJA3 RASSF1 PIKFYVE SLC16A1 CHRNB2 OLFM3 MAF SLC8A2 DHRS13 BHLHE41 BCAN ZFP69B ACD HS2ST1 PGM1 IL17RA ATP6V0B ZNF500 SUCLG2 CAP1 HAUS8 MUC5B MUC20 APOLD1 IFI30 SLC30A2 ABCF3 MED11 SPIN4 ALDOA ALKBH5 EEPD1 TRIM33 SPAG16 ARF4 EFNA3 CENPM E2F3 GSTM4 PRKAR1A PLXNA4 TMEM41A PCCB KAZN AGO3 PXYLP1 NPHP1 HILPDA ARID5A BLTP2 KDM4B NBPF1 RUNX3 UNK TMEM134 EIF4A3 CNPPD1 RAB10 MRPL38 TLNRD1 HPS4 POFUT4 ZFP82 MAP6D1 ABCC1 PPIH TPD52 DIXDC1 UNC13B PSRC1 PNPLA8 GEMIN8 ZNF629 VAPB CLPB BIRC6 SH3GLB1 CLCN6 SCARB1 MCOLN2 ETV3 DCLRE1B PPP1CB PPFIA3 ADAR MAZ FAM234B TRIM28 DGCR6 AMACR TSEN15 BCL2L13 ACTRT2 EOLA1 MMEL1 COX4I1 ENO1 BTBD9 PLD6 MRPL14 PDE8A WDR47 NIT1 USE1 IFT25 TET3 SULF2 ACADL ALMS1 PSMD2 HES1 H1-1 GPR146 SREBF2 PMF1-BGLAP DDIT4 ZNF19 TMEM45A ATG16L2 ATXN2L USF2 SRSF7 PPAN-P2RY11 ALDOC TENT4A PARL SNX14 AK7 TMSB10 TLCD3A ICE1 MFSD2A MOV10 DDX20 MYT1L STK11 FAM184A MRPL20 PATL1 CCDC110 UNC45B STK25 GUCD1 RPL36 KIAA2013 PRICKLE3 ATP5PO CUL9 HADH SCAND3 TMEM222 ESYT2 TXNL4A LONP1 ZDHHC17 XRRA1 PFKP ST7L RNH1 DIDO1 SLC25A40 SSRP1 FKBP9 METTL26 TLE6 HDAC3 ZBTB2 NAMPT RPL18 FTL LRCH3 CDK2AP1

Column: PCMR-32-792-s007.xlsx-HIF1a-Gene_Name
Caption: respectively (Figure 2a) and a complete list of binding sites is provided in Table **S3**  Click here for additional data file
Genes (1163): GUK1 CRLS1 IRS4 CENPC ZDHHC11 GK5 MOB3A NUCLEOLIN ABCC1 CNBP PPP1R8 SND1 AVPI1 COX20 BRWD1 SENP5 CHKA TRIM9 MAN1A2 PPP4R3B ALMS1 KCNN1 ATF3 CLCC1 NT5DC1 GRM4 GPR146 PTTG1IP FOXD1 USP37 CEP19 NTHL1 LSM4 PFKFB4 KANSL3 UHRF1 CBLB PHYKPL ODF2L ASB4 NFKB2 ADPRS MRPL20 SNX7 POLR2H DNAJB12 ERCC1 PTP4A2 FGGY NAALADL2 SLC25A40 TFRC A4GALT GLYR1 ATP6V0B SLC50A1 WNT4 P4HA2 FOSL2 ACADL IMMT MADCAM1 RAVER1 AMZ2 DENND1A STK17B UBE2J1 TRMU PNRC1 NRN1 HFM1 BAGE DMRTA2 TFAP4 UBE2V2 HAUS8 PDIA5 TSGA10 ANKRD46 HK2 SERPINB6 STARD7 SH3GLB1 PKM RUNX3 SPAG4 ZNF18 SCD TTF2 GNS VANGL1 RUSF1 NDC1 KIFC1 HPS3 CLCN6 SLC8A3 LDHA ZFR ACTRT2 KXD1 RPL36 MAZ QRICH2 BIRC7 EVI5 KCNQ4 ARL6IP1 TMEM204 TRIM62 DBP GRIN2D RNF126 RNF7 IL17RA STX6 MYO9B VAX2 CZIB ZNF337 NTNG1 AHRR TAB1 PPFIA3 PPP1R3B KLF10 LRRC8D ENTREP3 PPIE PLD6 FOXRED2 DBNL PYGL NCBP2 PARN MFSD2A CSDE1 HAPSTR1 DST HMCES PPP1R13L TAF15 DIXDC1 DUS3L ZZEF1 C17orf75 CNPPD1 TRIT1 NDUFAB1 CIPC F3 CFAP144 NFYC DDX50 RNH1 MYLIP TCFL5 PRICKLE3 MAB21L4 NDUFS7 SLC2A3 ZNF653 UBC GALE PSD PMM1 ATXN2L FANK1 SH2B1 TNS3 R3HCC1L PLAAT1 XXYLT1 CHRAC1 SDHAF2 EOLA1 BLOC1S4 AGL NPL PSMD2 ZNF593 PTGFRN ABCD3 ST7L TRRAP TEAD1 DNAJC11 PIK3C2A LIPT2 ODAD1 TMEM144 ZFP64 RBMXL1 GCLC BTBD9 QTMAN IL1RAP CHERP USP48 LINGO1 ZBTB2 SLC35B4 DIDO1 PNPLA3 EFEMP2 HNRNPK USP31 NCKIPSD NR4A1 DCLRE1B TOM1 GUCY2D RPL3 TESK2 CRKL MRPS15 PMF1-BGLAP GPR26 SEMA7A CDV3 UNC13B TMEM167B HPS4 BHLHE41 ZBED4 ARHGAP29 RBBP4 CCDC110 DHX40 TLCD3A WDR89 ATRN BNIP3 AAAS ZNF470 VKORC1 IVNS1ABP ZNF432 ABHD17A EEPD1 CHD6 TLNRD1 TSEN15 HSD3B1 RPP25 PLS3 ANKRD30BL HS2ST1 HDGF TCF3 RETREG1 PLOD2 SPRED1 INSIG2 PAK2 MXI1 EED NANP POMP EARS2 EPS15L1 PRKRA PDXP BCL11B MZF1 GSPT1 TXLNA PAM16 TIMM13 TET3 MBD3 BOLA3 TMEM248 JAK3 NUDT15 MDGA2 LRCH3 TMSB10 CUL9 LMO4 FAM107A RSRP1 MTFP1 AKAP10 CLPTM1L KDM1A TMEM131 CPLANE1 ZFP69B RPL18 DSTN ZNF837 DRG1 CTTNBP2NL VDAC2 PPIH FAM168A RAB10 CABIN1 XRCC6 USP36 TNFRSF14 PUM2 KRCC1 SKIC8 PDE3A PARVB CDC73 PRDX4 CUBN SSRP1 C19orf47 DGCR6 RSBN1 CLK3 MAD2L1BP GAPDH BPHL ATAD3B OPA1 PFKFB3 MFN2 TMEM14B AMOTL2 ECE2 PHACTR4 CNN3 WDR45B DUSP3 PPP1R11 TTC4 PET117 LMNA PPP3R1 BRPF3 TOP3A TNIP1 TMEM263 CC2D1B TTLL7 LRRK1 ADAMTS16 EMSY SMPD3 CHID1 RNF19A METTL26 GTF2B SLC35E3 MGRN1 SNX32 CYCS EXOC2 SMYD3 TRIM27 NFIA CDC14A NAB2 STXBP3 KIF1B SLC8A2 RLF EFR3B TXNL4A GPR3 HILPDA SLC35A3 PRKACB TMEM222 PDLIM7 MRPS31 WDR53 TPD52 METTL9 MRPL28 NOL3 YTHDF2 PHKG2 RANGAP1 TTC34 THRAP3 CPNE5 CPOX SCARB1 MRTFA MUC20 OTULIN DDX20 KHDRBS1 MLST8 SERP1 ACOT6 ZNF254 TRIB2 IPO13 SLCO4A1 CDKN2C SRSF1 AHDC1 UNCX PC MINDY2 SNAPC3 HMGCL RASAL2 RAB8A SDCBP PRR5 NAGA NPTX1 VAPA AHR CNNM3 CNPY3 LZTS2 HGH1 GCNT1 AKR7A2 SYCP1 TTLL12 CHSY1 P4HB ARRDC2 NABP1 CENPM ZNF487 CCDC47 PHPT1 CAP1 KCTD18 POMK TFPT RRBP1 ARID5A SPIN4 LRRC47 DHX15 UNC13A MAB21L3 U2AF1 WNT2B TRIOBP NIPA2 TMEM45A ALDOA P4HA1 MATCAP1 MTCH1 ZNF12 CASZ1 SLC1A4 CACUL1 PPP2R3A FOXJ3 UBE3C TPRG1 ANAPC11 GBE1 P2RY1 RBBP6 HMOX2 NAMPT ATG10 SLC25A1 ZDHHC17 PGLS GLIS2 TMED7-TICAM2 FNBP1L SLC25A36 NCOA5 POFUT4 FAM162A SERGEF DENR CCN1 YJU2B WRNIP1 HK1 CFAP90 ABCB10 B9D1 TOMM20 SOS1 CD160 SEMA5A FBXL14 DNAJA3 BNIP3L PSRC1 SIAH2 ENOSF1 BCKDK FBXL7 PDCD5 HPDL ROR1 KDM3A CCDC200 TM4SF19 ZIC3 MRPL14 IFT25 MED10 ARHGEF18 FEM1C HACL2 PDE4B BEND5 EIF5A MGAT5B SLC19A2 OTULINL AMIGO1 PSMG4 LMF1 PDE11A FAM174C ARLN CERK USPL1 LRIF1 GSTM4 ELAVL3 UBE2N KDM4A COQ7 ZBTB37 ARF4 CASP9 TXNDC11 FGFR1 PRKCZ PHF21B CTDP1 MIIP SPRYD7 TRIM28 PTP4A1 ZNF629 VAPB GLRX2 MAPK1 PURA AP5S1 CGGBP1 CLP1 METTL25B USP28 PPAN-P2RY11 PGD CCT8L2 ZBTB40 SEC63 MCOLN2 SRSF8 COX4I1 SHKBP1 SLC25A24 CDK2AP1 FAAP20 BLTP2 NSFL1C DIPK1A SIRAL2 KAZN BCL2L13 CWH43 BASP1 GPX4 CORO7 FLNB PTPN11 FTL KCNB1 ARSA CPN2 NEURL2 PRELID2 LUC7L3 TWSG1 METTL13 RBL1 RAB38 RNASET2 HSPA9 TPI1 CHPF HACE1 FAM219A TMEM39B TET1 ZNF500 PMS1 CTSA GPI ZNF292 ZBTB25 AK2 SPAG17 WDR74 SCAF1 TMED5 UPP1 SOX12 TDG TBC1D7 GNB4 NDUFC2-KCTD14 FBXO21 MTHFS NT5C TCTN1 MYO10 TOP1 ALKBH5 CDC20 DDX41 CNOT8 SIK2 ITFG2 ASCC3 SFN RABGAP1L PDK3 KDM2B AIFM3 RPAP2 ASH1L PPP2R5B RAD1 ENO2 MICALL2 CSRP2 OPA3 LYSMD3 JARID2 FLOT1 PTGES3 TMEM145 ZHX1 GOLGA1 DHCR24 GCLM CRY2 C8orf58 UGT2B4 SORT1 TGFBR3 RAB40C GADD45B OR1I1 STAG1 CHCHD6 PGM1 NSUN2 PXYLP1 PCCB SNX14 TMEM235 PRKAR1A KREMEN2 PPP4R3A PPP4R2 SEC23IP MAPDA GET4 VEGFA CEP250 ZBTB35 LIPT1 SREBF2 HTR6 FOXK2 ADGRL1 EFNA3 FSTL3 SLC6A17 OLFM3 ENTPD6 ENO1 ETV5 PRKAB2 ZMPSTE24 ADAM17 PID1 PPIA HDAC3 PLD1 DIPK2A LTAP1 CLPB KLHDC3 FBXO7 DIS3L2 BTRC ARL4A PGAM1 MNT KPNA3 ELOA SLC6A15 PGK1 ZNF395 AK4 PICALM CHMP2A ABCA5 INHA MPZL1 FAM180B TRIM52 DOT1L NCDN PATL1 ZNF891 POTEA SSH2 CSF3R C1GALT1 TRIP12 MPC1 GNAI3 NME2 COPS7B PLEKHA8 GNB1L ZZZ3 AK7 XPO5 JAG1 KDM6B AKIRIN1 VWA8 EEF2K MYC ANKRD37 SLC31A1 RABL3 HEXIM2 SLC30A7 SYDE2 RWDD3 NARF UNC45B DHDDS CLPX OR11H12 MAF PLTP SLC35D4 P3H4 PIKFYVE SDK1 GP9 PRPSAP1 C2orf68 HRC UBL4B DNAJC30 RASSF1 SLC16A1 GNL3 TPT1 COL23A1 RBX1 EPOP WIPI2 RAP1A IFI30 TRA2B KMT2A FIGNL1 DENND4B SLC35E1 ACD MTRR BHLHE40 CEP350 DNPEP ARID1A JOSD1 LSM5 ETV3 ZNF84 PDE4DIP DNAJB2 COLGALT1 ERO1A MIF PIK3IP1 FNTB EGLN3 SLC33A1 GGNBP2 USP34 KPNB1 POGK PDE8A EPRS1 PLOD1 ABCB6 NGLY1 PKN2 C11orf24 ILF3 ZFP82 KLHL12 NUDT18 CBY3 ALDH18A1 TRMT2A SURF4 STK25 TNXB FAHD1 ROCK1 ATP5PO TMEM141 BCAN PNPLA8 FAM13B IL6R PARK7 NGF GBA1 CTCF APIP SLC30A2 ZNF717 DDIT4 DCC CEPT1 RPS8 NIT1 ACBD6 EIF3D SMAD5 CAPZB PFKP MYO1D USF2 IFT140 RUBCNL NPHP1 KDM4C SPRY3 COX19 PMS2 ADRA2A TUBGCP6 PIGP RAB5B TRNAU1AP SUCLG2 ACAP2 ELOVL1 PTMA CCNG2 IL17REL CDC27 ABCF3 TBC1D22A LRRC58 DDX17 SIDT2 HIPK1 POLG MTF2 KMT2D FKBP9 NFIX CPEB2 HM13 AP5Z1 RHPN2 CCL25 SMAD6 POU3F1 RPL5 TLE6 MAN2C1 AKAP8 SF3A1 WDR90 H1-1 IRF2BP2 S100PBP FAM234B PAIP2B NIFK CASC3 ESYT2 CALML6 SRSF7 RRAGC MED11 NDUFA11 FZD5 ATP2C1 OGDH DGCR6L BIRC6 ZBTB45 PDXK CDIP1 TENT5C ACTL6A PPP1R21 U2AF2 SLC2A1 FIS1 DEFB115 HMG20B GATAD2B ZNF697 CSAD CACNG2 SSR3 SLC71A1 CARTPT MOV10 RAP2B MTCH2 PDE4C C1orf52 ALG10 ALDOC KLHL31 UBE2Q1 CTPS1 TMEM250 CD2BP2 SULF2 TANC1 LRRC8C ATG16L2 ABT1 ARFGAP3 HOOK2 FBL PDIA4 RTBDN GNB1 NRF1 STARD13 ZNRF2 SMAP1 ELP3 PRMT6 MIMS1 ATP4A AGO3 ARIH1 PPP1R2 PPP1CB ITGB1BP1 VAMP3 COA7 TIPARP MAP1LC3B MAFF GUCD1 GEMIN8 CTNND2 SMIM1 SGF29 RBM38 PNPLA6 DAG1 GZF1 TENT4A SRSF6 SERINC2 FAM229A ARHGAP21 HES1 RRAGD MEF2D MRPL40 SRSF4 STARD3NL PLXNA4 SLC2A7 STK11 SF3B2 SRRM1 SLC25A28 VDAC1 TTC21B HSPG2 ATP5MGL TRIM49B FCRLB APOLD1 DNAAF5 FAR1 EGLN1 ZNF76 FRMD8 UACA RFK MYT1L AMACR C19orf44 COX5A SCAND3 FOSB CCDC177 SHCBP1L YEATS2 YPEL1 CSNK2B ZNRF3 GOLPH3 TOB1 E2F3 RPL18A APMAP TULP3 CFAP410 TMEM134 CYB5R4 ZMYM6 ZNF19 KAT6B SMG1 SOCS1 ATP13A2 DNAH5 MACF1 BAX IBA57 LANCL2 REV1 SECISBP2L PICK1 SPAG16 ECE1 CYGB MPI MFSD12 CROCC PPCS PARL PROC ZSCAN20 MTFR1L AKT1S1 FBXO42 NUP58 MMEL1 DLG2 ICE1 GPSM2 SSR1 TRAPPC12 ZSCAN22 MUC5B SPEN ARHGAP12 AHCY USE1 NID1 PHGDH FAM184A EIF4A3 SHMT2 RBPJ AHCYL1 DNAJC16 ATP1A1 TRIM33 SYNCRIP WDR47 CANX CLK2 TPBGL DR1 LRRC27 DHRS13 RANBP9 USP1 APPL1 CBX8 ALG14 RORA KIAA2013 XRRA1 HMGN2 EIF3A PDCD6 MAP6D1 JUND SRSF3 RNF24 ARMC5 MAPK11 RCOR1 ELOVL5 EIF4ENIF1 IER3 PPP1R3E LMBRD2 ARL2 LONP1 TMEM18 YWHAG TM2D3 HNRNPF MMS19 DIPK1C CDK4 ADCY2 C1QL2 IMP3 ZKSCAN2 SLC5A9 NHLH2 SLC25A18 PFKL HADH TTC22 NMNAT1 CFAP74 NDRG1 ENDOG UNK CDH4 UBALD1 SPRY1 RNF223 USP32 THOC7 IRF2BPL KDM4B NRSN2 PDK1 PPT2 MBP WDFY2 FASTKD4 ESCO1 PHRF1 TOB2 NBPF1 SAMD13 LMLN SDF2L1 MRPL38 TCIRG1 BARHL2 DDX59 WDR54 ADAR MAT2A TMEM41A GH1 PACSIN2 NPM1 CHRNB2 RPN1 RPS3A
